Gene lists read by software from the paper's tables and supplementary files (Rummagene). Names were converted to human gene symbols, whatever the organism studied; row order is not kept.

Genes (390): ABCA12, ABCA6, ABCC11, ABR, ACIN1, ACLY, ACOT2, ACSL1, ACTC1, ACTG1, AFAP1L1, AHNAK2, AHR, ALDH1L1, ALDH7A1, AMOT, ANAPC5, ANAPC7, ANKRD11, ANKRD12, ANKRD36B, ANKRD44, ANO3, APAF1, APP, ARAP1, ARHGEF38, ARID3A, ARL11, ASS1, ATIC, ATM, ATP10D, ATP6V1A, AURKC, BAG4, BBS10, BCAR1, BCL10, BCL6, BCL9, BLTP2, BMS1, BRCA1, C4B, CAMKV, CAPN2, CCDC190, CCN6, CCNT2, CCT2, CCT4, CCT5, CD2AP, CDA, CDC42BPB, CDC7, CEACAM8, CEBPZ, CEP57L1, CES1, CETN2, CHCHD10, CHD1, CHST3, CLCN3, CLEC16A, CLUH, CNGA1, CNN3, CNP, COL11A2, COPS5, CPNE5, CTCF, CUX1, DAPK3, DBT, DDX42, DEPDC1, DGAT2, DHX30, DHX34, DHX57, DIAPH2, DIS3, DMRT1, DNAH1, DNAH14, DNAH3, DNAH7, DNAJA2, DNAJA3, DNMBP, DNTT, DROSHA, DSTYK, DUT, DYRK4, EBF3, ECM2, EEF1D, EFCAB6, EFHB, EHMT2, EIF2A, EIF2S2, EIF2S3, EIF3L, EIF4A2, EIF4G1, ELOA, ENO3, EPM2A, ERCC6, ESCO2, ESRRG, ETF1, ETS1, EXOC6, EZR, FAF2, FASTKD2, FAT1, FER, FER1L5, FER1L6, FGD3, FMNL1, FRG1, FSIP2, FZD1, GANAB, GATA3, GATA6, GCAT, GCC1, GCN1, GDE1, GDI1, GEMIN2, GLDC, GNL2, GOLGB1, GPR180, GRIN2A, GRK4, GSN, GYG2, HDAC5, HELLS, HERC1, HMBOX1, HMGCL, HSD17B4, IDH2, IGF2BP2, IGFBP5, IKZF4, INF2, ING2, KBTBD4, KHSRP, KIAA0586, KIAA1671, KIF21A, KIF23, KIF2A, KLHDC7A, KPNA4, KRT1, KYNU, LAS1L, LMOD1, LPIN1, LRCH4, LRP11, LRRC47, LSM14A, LUC7L2, LYSMD2, MACF1, MACROD1, MAN2A2, MAP3K13, MAPK1, MARCKS, MARCO, MAT2A, MELK, MEOX2, MEX3C, MFGE8, MMAB, MMS22L, MPDZ, MRPL2, MRPS34, MRPS5, MTO1, MUC5B, MYB, MYH11, MYH14, MYO15A, MYO1D, MYO5B, MYO6, MYOM1, MZB1, NACA, NADSYN1, NAV3, NCKIPSD, NDC80, NFATC1, NFE2L2, NKTR, NPHP3, NT5DC2, NT5DC3, NUDC, NUP43, NUTM1, OAS2, OPHN1, OR52H1, ORC2, OTUD4, OTUD7A, PABPC3, PACSIN2, PALM2AKAP2, PAM, PARN, PARP1, PCDHB4, PCDHB5, PCDHGA2, PCNA, PCNT, PDCD6IP, PDHX, PDIA3, PDYN, PFKFB3, PGR, PHC1, PHF3, PHLDB2, PI16, PI4KA, PIGG, PIK3C2B, PIK3C3, PIK3CA, PKHD1L1, PLEKHH2, PLSCR1, POLA2, PPFIBP1, PPIAL4G, PPP4C, PSAP, PSMB6, PSMF1, PTPN23, PTPRF, PYGB, RABEP1, RAD21, RANBP2, RAP1B, RASA4B, RBBP5, RBBP6, RBM19, RBM47, RDX, RHOT2, RIMS1, RIOX1, RNF111, RORA, RPL3, RPL4, RUNX1, RUVBL1, SACK1F, SACK1H, SAMD4B, SBNO1, SBNO2, SDHC, SEPTIN3, SETBP1, SETD2, SFPQ, SHANK1, SIPA1L3, SIX4, SLAIN1, SLC25A13, SLC27A6, SLC38A1, SLCO3A1, SMAD6, SNRNP70, SNX1, SON, SORCS1, SOS1, SOX9, SP140, SPIDR, SPTBN2, SRRM1, SSX4, STIL, STK10, STRBP, STXBP2, SUPV3L1, SYNCRIP, SYNE1, TACC3, TAF6, TESMIN, TF, TIE1, TIMELESS, TLX1, TMEM132D, TMLHE, TOP2A, TOX, TPD52L2, TPM1, TRAPPC11, TRIM72, TRIP12, TSHZ3, TSNARE1, TSPYL1, TTC3, TUT1, TXN2, TXNDC5, UBA3, UMPS, UNC80, USP1, USP10, USP14, USP31, USP32, UTP23, UVSSA, VBP1, VCPIP1, VPS13B, VPS33B, WBP11, WDR19, WIPI2, XPO7, XRCC4, YWHAB, YWHAE, YWHAZ, ZBTB12, ZBTB40, ZBTB8A, ZDHHC1, ZDHHC3, ZFAND3, ZFC3H1, ZFHX3, ZKSCAN2, ZNF107, ZNF17, ZNF202, ZNF208, ZNF260, ZNF292, ZNF45, ZNF510, ZNF746, ZNF778, ZNRF3
Column: Table_5.XLSX-same_domain_in_particular_prot-Unnamed_1
Caption: modification-related mutations more preferably occurred in known domain regions than in other regions (Figure **5**)  Click here for additional data file

Genes (464): ABCA12, ABCA6, ABCC11, ABR, ACIN1, ACLY, ACOT2, ACOT9, ACSL1, ACTC1, ACTG1, AFAP1L1, AHNAK2, AHR, ALDH1L1, ALDH7A1, AMOT, ANAPC1, ANAPC5, ANAPC7, ANKRD11, ANKRD12, ANKRD36B, ANKRD44, ANO3, APAF1, APP, ARAP1, ARHGEF38, ARID3A, ARL11, ASS1, ATIC, ATM, ATP10D, ATP6V1A, AURKC, BAG4, BBS10, BCAR1, BCL10, BCL6, BCL9, BLTP2, BMS1, BRCA1, C2orf42, C4B, CAMKV, CAPN2, CBLL2, CCAR2, CCDC18, CCDC190, CCN6, CCNT2, CCPG1, CCT2, CCT4, CCT5, CD2AP, CDA, CDC42BPB, CDC7, CEACAM8, CEBPB, CEBPZ, CEP57L1, CEP72, CES1, CETN2, CFAP157, CHCHD10, CHD1, CHD6, CHST3, CLCN3, CLEC16A, CLUH, CNGA1, CNN3, CNP, COL11A2, COPS5, CPNE5, CTCF, CTNNAL1, CUEDC2, CUX1, CYB5R3, DAPK3, DBT, DCAF4L2, DDX42, DEPDC1, DGAT2, DHX30, DHX34, DHX57, DIAPH2, DIS3, DISC1, DMRT1, DNAH1, DNAH14, DNAH3, DNAH7, DNAJA2, DNAJA3, DNAJC11, DNMBP, DNTT, DROSHA, DSTYK, DUT, DYDC1, DYRK4, EBF3, ECM2, EDRF1, EEF1D, EFCAB6, EFHB, EHMT2, EIF2A, EIF2S2, EIF2S3, EIF3L, EIF4A2, EIF4G1, ELOA, EME1, ENO3, EPM2A, ERCC6, ESCO2, ESRRG, ETF1, ETS1, EXOC6, EZR, FAF2, FAM111A, FASTKD2, FAT1, FBXO38, FER, FER1L5, FER1L6, FGD3, FMNL1, FRG1, FSIP2, FSTL4, FZD1, GANAB, GANC, GATA3, GATA6, GATD1, GCAT, GCC1, GCN1, GDE1, GDI1, GEMIN2, GLDC, GNL2, GOLGB1, GPR180, GRIN2A, GRK4, GSN, GYG2, H2BC14, HDAC5, HEATR3, HELLS, HERC1, HHEX, HMBOX1, HMGCL, HOXC10, HSD17B4, IDH2, IGF2BP2, IGFBP5, IKZF4, INF2, ING2, INVS, IRS2, JAM2, KAT14, KBTBD4, KCTD12, KHSRP, KIAA0586, KIAA1671, KIF21A, KIF23, KIF2A, KLHDC7A, KNL1, KPNA4, KRT1, KYNU, LAS1L, LMNTD2, LMOD1, LPIN1, LRCH4, LRP11, LRRC47, LSM14A, LUC7L2, LYSMD2, MACF1, MACROD1, MAN2A2, MAP3K13, MAPK1, MARCKS, MARCO, MAT2A, MELK, MEOX2, MEX3C, MFGE8, MICALL1, MMAB, MMS22L, MPDZ, MROH7, MRPL2, MRPS34, MRPS5, MTCH1, MTMR14, MTO1, MUC5B, MYB, MYH11, MYH14, MYO15A, MYO1D, MYO5B, MYO6, MYOM1, MZB1, NACA, NADSYN1, NAV3, NCKIPSD, NDC80, NFATC1, NFE2L2, NKTR, NOL4L, NOMO3, NPHP3, NSMCE2, NT5DC2, NT5DC3, NUDC, NUDT16L1, NUP43, NUTM1, OAS2, OPHN1, OR52H1, ORC2, OTUD4, OTUD7A, PABPC3, PACSIN2, PALM2AKAP2, PAM, PARN, PARP1, PCDHB4, PCDHB5, PCDHGA2, PCNA, PCNT, PDCD6IP, PDHX, PDIA3, PDYN, PFKFB3, PGR, PHB1, PHC1, PHF10, PHF3, PHLDB2, PI16, PI4KA, PIGG, PIK3C2B, PIK3C3, PIK3CA, PKHD1L1, PKP3, PLEKHH2, PLSCR1, POLA2, PPFIBP1, PPIAL4G, PPP4C, PSAP, PSMB6, PSMF1, PTPN23, PTPRF, PYGB, R3HDM4, RAB11FIP5, RAB6B, RABEP1, RAD21, RANBP2, RAP1B, RAPH1, RASA4B, RAVER2, RBBP5, RBBP6, RBM19, RBM47, RDX, RHOT2, RIMS1, RIOX1, RNF111, RORA, RPL11, RPL19, RPL3, RPL4, RUNX1, RUVBL1, SACK1F, SACK1H, SAMD4B, SBNO1, SBNO2, SDHC, SETBP1, SETD2, SETX, SFPQ, SHANK1, SIPA1L3, SIX4, SLAIN1, SLC25A13, SLC27A6, SLC38A1, SLC44A2, SLCO3A1, SMAD6, SMARCE1, SNRNP70, SNX1, SON, SORCS1, SOS1, SOX9, SP140, SPART, SPATA22, SPIDR, SPMAP2, SPTBN2, SRRM1, SSX4, STIL, STK10, STRBP, STXBP2, SUPV3L1, SYNCRIP, SYNE1, SYNPO2, SZT2, TACC3, TAF6, TESMIN, TF, TFPT, TIE1, TIMELESS, TLX1, TMEM132D, TMLHE, TOP2A, TOX, TPD52L2, TPM1, TRAPPC11, TRIM72, TRIP12, TRIR, TRMU, TSHZ3, TSNARE1, TSPYL1, TTC3, TUT1, TXN2, TXNDC5, U2AF1, UBA3, UMPS, UNC80, URI1, USP1, USP10, USP14, USP31, USP32, UTP23, UVSSA, VBP1, VCPIP1, VIM, VPS13B, VPS33B, VPS51, WBP11, WDR19, WIPI2, XAF1, XPO7, XRCC4, YWHAB, YWHAE, YWHAZ, ZBTB12, ZBTB40, ZBTB8A, ZC3H13, ZDHHC1, ZDHHC3, ZEB1, ZFAND3, ZFC3H1, ZFHX3, ZKSCAN2, ZNF107, ZNF17, ZNF202, ZNF208, ZNF260, ZNF292, ZNF45, ZNF510, ZNF608, ZNF649, ZNF674, ZNF746, ZNF778, ZNRF3
Column: Table_4.XLSX-all_sig_pro2-Unnamed_1
Caption: the 7 types of lysine modification. Of the 13,378 mutated proteins, a total of **4**  Click here for additional data file

Paper: PMC6056651
